Paper: PMC11350754
Gene lists read by software from the paper's tables and supplementary files (Rummagene). Names were converted to human gene symbols, whatever the organism studied; row order is not kept.

Column: animals-14-02325.nxml-Table_1-Group; animals-14-02325.nxml-Table_3-Groups
Genes (7): BAG6, C6orf47, CLIC1, GPANK1, MSH5, PRB3, WHR1
